Source: Rummagene, which extracts columns of genes from supplementary tables. Genes are given as human symbols even where the study used another organism, and not in the table's order.

Genes (367): ENO1, IFITM3, FGD2, SOCS6, CPT1B, LATS2, TPD52L2, MS4A14, ZMYM4, CYP2J2, CD14, FTH1, BMP2K, SLC7A7, STOM, CCR1, PLAAT4, TKT, BTN3A1, TNS2, ADRB2, HLA-DPA1, KLHL21, APOC2, BRPF1, FTL, BIRC3, RAC2, GADD45A, LTBP1, TMBIM1, IFITM1, CYRIB, FCGR3B, MYH11, ANGPT1, GM2A, ITPR2, IFNLR1, APLP1, CDC42EP1, LST1, LYN, ADM, CAPS, NLRC5, MSN, ITGAM, EPCIP, LMO2, GBP2, FCGBP, PTPN13, CA2, DPYD, ITGB2, CD44, BST2, EZR, SAP30, PXDC1, CLIC1, PLAAT3, CGGBP1, FOS, GALNT10, AFF1, HPS3, POLDIP3, HLA-DMA, EIF1AY, PARP9, VIM, FCGR2B, LDLRAD4, ATP11A, NOD2, ARAF, KCNJ10, C4A, OR7A5, SH3PXD2B, ADD3, MAN2A1, CSRP1, CFI, TGFBI, GPNMB, LRRFIP1, SCIN, FCGR1A, TOB1, HLA-B, CFAP43, S100A11, B2M, CARD8, ETV5, MTHFD2, MAFF, CCL2, LY96, IL10RB, UHRF2, ALOX5AP, SLC16A3, RAB13, CD151, GNG11, ARHGAP17, FAABTP, CLDN23, DYNLT1, SORT1, SGK1, OSBPL11, SUCLG2, PARP14, CNOT2, HERC5, SLC26A9, TGFBR3, FPR1, CXCL1, LGALS3BP, HTR4, LITAF, CTSC, ABCA1, MYD88, DSE, GALNT7, HLA-A, TPBG, ADORA3, CTSS, LBR, SPSB1, UBE2I, YBX3, MGST1, PLP1, IRS2, OLIG2, GSN, ZC3HAV1, TLR2, HLA-DQA1, DDB2, ATF4, ZZZ3, LAPTM5, FYB1, RAP1A, UGT8, ANOS1, PRIMA1, TIFA, PAX6, MATN2, KAT7, STAT3, MAG, TMEM45A, BACE2, RAMP1, NGFR, GLS, RNF130, DEPP1, TRIM5, EPSTI1, IFIH1, IRF7, ZFP36L2, HLA-DRB1, SH3GLB1, IRF2BP2, TRIM52, SLC1A2, TAP1, VCAN, TAGLN2, FZD5, TFEC, IFI30, PSMB9, NPC2, CHN2, BAZ1A, ZFP36L1, SQOR, ALDH3A2, BTN3A2, BBOX1, HLA-G, P4HA1, OASL, EFEMP1, ITGB4, CAPN3, FGL2, CLMN, DDR2, CXCL16, TRIM22, DDR1, PIM1, GJA1, LHFPL2, SERPINA3, CD9, TNFSF13, AEBP1, IFI16, MAP3K20, HLA-DQB1, SLC7A2, CEBPB, ABI3BP, IFNGR2, PIK3AP1, BTK, C4B, CHSY1, SERPING1, EFHD1, HLA-C, SMAD1, CFHR2, AQP1, DIP2C, IRF2, LCP1, FAM222A, SLC39A14, SAMSN1, PLSCR1, SLC4A5, HLA-DOA, RAB40B, GBP1, TMEM140, HLA-DPB1, CTSZ, PSMB8, FZD7, CLU, FAS, PMP22, PSMA3, TGFB2, CD163, CERS2, RPS6KA1, UBE2L6, RIGI, CSTB, DTX3L, ARFGAP3, MAFB, HLA-DRA, PPIB, BCL6, IFIT2, CD99, SHMT2, KCTD7, DTNA, RP2, GLIS3, PTPRC, ZNF367, PCID2, FCER1G, PPP2R1B, RELA, GFAP, HLA-E, IP6K3, NANOS1, PSEN1, LRP10, REXO2, LILRB1, ITGB5, LAT2, MS4A7, APLNR, GPI, RPL10, SPTLC2, MAT2A, ECM2, CYBB, S100PBP, RER1, CALCOCO2, MT1A, PTGER4, SIGLEC7, SERPINA1, IL12RB1, HOXD3, RFFL, SMG1, CTBP2, AKR1C3, SALL1, AIF1, RSAD1, NUPR1, HSPA5, PTTG1IP, UCP2, TNC, SLA, LRRC1, PLXND1, EFNA1, SERPINB1, ACTL6A, MTUS1, VPS13C, SPP1, CCNA2, SOCS3, ITPKB, CD74, VAT1, FNDC3B, BTG1, PNRC1, PREX1, HLA-F, CSF1R, PLOD2, MBP, CYP27A1, LGALS3, CXCR4, DOCK5, OAS2, CD300LF, ACTB, HILPDA, CEP55, FAM167A, BHLHE41, S100A4, PRDX1, ANO6, TYROBP, RGS1, SLAMF8, CASP7, ABCE1, TF, ANXA5, CRTAP, CSNK1A1, SLC25A24, AZGP1, LRRC3B, VCAM1, TRIM69, S100A10
Column: 11481_2012_9409_MOESM1_ESM.xls-HAND_vs_AD-Up-regulated_genes_in_HAND_and_AD
Caption: from the Gene Ontology (GO) Consortium, are provided under separate tabs in Online Resource **1**  Common genes in HAND, AD and MS and ART-HAND, AD and MS transcriptomes. List of the GenBank (NCBI website) “Gene Symbol”, “Gene Title” and “Entrez Gene ID” identifiers, and the “GO ID” from the Gene Ontology Consortium (http:www.geneontology.org) for the common transcripts in HAND, AD and MS or ART-HAND, AD and MS. The datasets are listed in different sheets of the Excel file. (XLS 603 kb)

Genes (270): MYCBP2, CA10, HBB, JCAD, RGS4, SV2B, RBFOX1, CDH12, PRKAR1B, NEFL, CCK, CACNG3, ENSA, PRRT2, EPHA4, DDX6, AMPH, NSG1, CDH18, ATP2B2, CPNE4, KCNV1, NETO1, SYT4, PPP3CB, GPR158, SLC12A5, PAK1, STRBP, CELF4, MYH10, PTPRN2, CADPS, CPLX1, IDS, NAPB, GLS, SPRY4, ADD2, NEFM, RASGRF1, ELAVL4, FBXW7, ACTL6B, CACNA1I, ST8SIA3, APC, SPTAN1, NGEF, CAMK2G, HSPA8, LONRF2, DPP6, GDA, NRXN1, OPCML, JAG2, ATP2B1, RIMS2, MAP2K1, SULT4A1, KCNQ2, EIF5A2, HCN1, NCALD, KALRN, PRKCB, HOMER1, NIPAL2, BTBD3, CUX2, LRP8, PDP1, RPH3A, BRINP2, TESPA1, NDRG4, SYN2, HS6ST3, KCNMA1, CNTNAP2, FARSA, PKIA, VSNL1, RIMS1, KCNS1, MLLT11, UBE3A, ATCAY, FGF12, CELF2, PDE4DIP, NRN1, RAB40C, RAB6B, ANKRD28, NPTX1, RECQL5, RAB40B, ELMOD1, HTR2A, ARHGEF9, NREP, PAK3, SYN1, KCNAB1, PIK3CB, RORB, GRIA1, RAB3A, CPLX2, CACNA2D3, DMXL2, SSX2IP, OLFM3, NAP1L2, SERINC3, NELL1, CDK14, STEAP2, PCSK1, SYP, CDC42, ELAVL2, NEFH, ADAM23, UNC5D, RGS7, ATP2B3, RPL27A, BBLN, GABRG2, MPPED2, GRIN1, LRRN3, SST, UBE2G1, HPCA, SEZ6L, SHISAL1, NRSN1, ATRNL1, ATP8A2, OLFM1, GAD2, ADCY1, ARF3, FARP1, IPCEF1, SV2A, CAPNS1, ST6GALNAC5, KIAA0513, CAP2, PHYHIP, PLXDC1, HPCAL4, NEGR1, KCNS2, CBLN4, PAK6, PDZD4, NNAT, NAP1L5, SYT13, ATRX, INA, NSG2, CBLN2, LNX1, HS6ST2, GNB5, TAFA1, SCN8A, DLGAP2, SLC17A7, PCMT1, THY1, LZTS1, GABRA1, NMNAT2, TSPYL1, CDK5R1, TSPAN7, PCLO, ARPP21, PARM1, SYT1, PRICKLE1, ANKH, PNOC, GNG3, TAC1, SORCS1, PCSK2, KCNAB2, SH3GL2, NAP1L3, ELOVL4, CREG2, DNM1, RUNDC3A, CRYM, CELF5, MRAP2, GPER1, GRIA3, CX3CR1, ANO3, CADPS2, SYNGR3, GDI2, KRT222, TRIM37, FABP3, GABBR1, LMO4, CHGB, MAP3K9, CDH13, FGF13, AMIGO1, GPM6A, TSPAN13, PTPN5, LRFN5, CNTN1, MAP2, NSF, PPP3CA, GDAP1, LARP1B, SNAP25, MAL2, MAP1B, L1CAM, STX1A, ATP6V1A, MYO1B, NRGN, ABCC8, STXBP1, AAK1, PTPRG, TAGLN3, GAD1, ARNT, STAU2, GALNT17, B4GALT6, LDB2, ALDH5A1, CSMD1, GAP43, MEF2C, ENC1, RAPH1, ALDOC, RAB27B, GRIA2, WIF1, CAMK1D, NELL2, AKT3, KCNQ5, GLRB, CHN1, MYT1L, OSBPL10, GRIN2A
Column: 11481_2012_9409_MOESM1_ESM.xls-HAND_vs_AD-Down-regulated_genes_in_HAND_and_AD

Genes (165): RER1, SOCS3, GLRB, SRSF3, C1QB, FCER1G, BACE2, SLC9A9, ENAH, BTN3A3, ASXL2, ST8SIA4, STAT3, CAMK2A, ANO4, CAMK2G, CD24, GBP3, CNTNAP4, PSMB2, ITGB2, TGFBR1, SMCHD1, ATF4, PRDX1, ARSB, ANXA2, FAM91A1, ANGPT1, DTX3L, ARPC3, RELA, TNC, LSM7, YBX3, ATP6AP1, ACTA2, UBE2I, SUGT1, ASCC3, SLC7A2, ITGAX, CHM, DDR1, ACTR2, POLDIP3, CSF2RB, TGFB2, NCAM1, VIM, ZNF587, TCAIM, PPIB, ELMO1, SPTSSA, ARPC4, YY1AP1, AHR, SH3GLB1, TXNDC12, MAGOH, ETV5, CHKA, PGGT1B, PTGS1, FAABTP, SERF1A, MANF, CASP1, SLC25A30, FRG1, BTF3L4, PAK1, CD14, NADK, ITGB5, C4B, TAP2, PRUNE2, SEC61B, OTUD1, WDFY1, ITPKB, GLOD4, DDR2, MEST, CTBP2, ZNF830, SLC7A5, FNDC3B, ERBB3, CEBPB, SUMF1, PAG1, ZNF614, ARPC1B, EIF6, KAT7, TSPAN5, PSME2, CERS6, SEMA4C, ANXA8, PSMB6, GAPDH, FCGR2B, ISG15, SHPRH, UTP25, TF, OAZ1, MBP, ADM, GSTP1, LRRFIP1, RP2, CLIC1, IRF2, ZFP36, TNFSF13B, SGK3, HLA-DQA1, LPAR6, CD47, IL10RB, GBE1, VPS13C, MAT2A, BCL6, MICB, RNASE1, KLHL32, CCNK, GNS, ARFIP1, PAPOLA, PDE1A, ARPC1A, HOXD3, NPTX2, MLLT10, S100A6, ABCA1, CTNNA1, TMTC2, KLF6, TUBA1C, ANO6, RPLP0, CALR, PMP22, CKLF, PLEKHG4, ZNF367, CAMK2D, FOS, LARP4, CD44, B2M, ANKRD10, GPI, GPX1, CHD9, ZZZ3, ZNF717
Column: 11481_2012_9409_MOESM1_ESM.xls-HAND_vs_MS-Up-regulated_genes_in_HAND_and_MS

Genes (78): NAP1L5, SPN, AKT3, ZNF423, SNX6, CABLES1, AKAP13, SSX2IP, RNF182, SAV1, SPOCK2, PFKFB3, TBXA2R, PRXL2A, RGS16, TLE4, PGPEP1, CACNA2D3, RPH3A, ATRX, UBE3A, ANK2, TGFB3, RBBP6, LZTS1, SRRM1, MYT1, CADPS2, SLC25A23, CNTN4, BAZ1A, DRC11, UNC13A, DPP6, SEMA6B, USP6, DNAJC15, CDT1, CUX2, CDH5, EEF1A1, NEFH, UNC5D, P2RY14, ANP32A, CWC27, GABRG2, CX3CR1, CAMK2G, HIF3A, SNRPN, CBLN2, USP9X, SLC4A4, SLC25A18, TRIM4, TIMP3, CACNA1B, BCAS1, ROBO4, CTNNA1, GPM6A, EIF4E, RAB40B, KIAA1217, UNC13C, SYNGR4, EDN1, ANXA2, CDC42BPA, CAMK2B, HBB, AMZ2, CTNND2, NAP1L3, SV2C, HBA2, RGS5
Column: 11481_2012_9409_MOESM1_ESM.xls-HAND_vs_MS-Down-regulated_genes_in_HAND_and_MS

Genes (58): UBE2I, IRF2, VIM, ZZZ3, ADM, ITGB2, TF, CKLF, CLIC1, ITPKB, TGFB2, STAT3, DDR2, BCL6, FCGR2B, RP2, B2M, HOXD3, FNDC3B, MICB, ETV5, FOS, YBX3, ANGPT1, RELA, CEBPB, ITGB5, C4B, CTBP2, ABCA1, VPS13C, RER1, ZNF587, PRDX1, SOCS3, TNC, DDR1, FCER1G, GPI, MAT2A, SH3GLB1, ZNF367, PMP22, POLDIP3, MBP, KAT7, IL10RB, SLC7A2, PPIB, FAABTP, CD44, ATF4, ANO6, HLA-DQA1, DTX3L, BACE2, CD14, LRRFIP1
Column: 11481_2012_9409_MOESM1_ESM.xls-HAND_vs_AD_vs_MS-Up-regulated_genes_in_HAND_AD_and_MS

Genes (19): NAP1L5, GABRG2, CAMK2G, RPH3A, HBB, CBLN2, CX3CR1, UBE3A, NEFH, SSX2IP, GPM6A, NAP1L3, UNC5D, CUX2, CACNA2D3, CADPS2, LZTS1, DPP6, RAB40B
Column: 11481_2012_9409_MOESM1_ESM.xls-HAND_vs_AD_vs_MS-Down-regulated_genes_in_HAND_AD_and_MS

Genes (36): SLC7A2, PLSCR1, TPBG, DTX3L, TIFA, GPNMB, ARAF, SLC39A14, TKT, EPSTI1, CR1, HLA-DQB1, ZNF587, NANOS1, B2M, ANOS1, PARP14, HLA-B, AZGP1, FZD7, TRIM52, MAFB, HERC5, HLA-DQA1, HILPDA, DEPP1, IRS2, CXCL1, FAM167A, GPI, TGFB2, LYN, RSAD1, LRRC3B, CYRIB, PARP9
Column: 11481_2012_9409_MOESM1_ESM.xls-ART-HAND_vs_AD-Up-regulated_genes_in_ART-HAND_and_AD

Genes (10): GOLGA8B, DDX6, RECQL5, CX3CR1, SERINC3, MAP1B, APC, BTBD3, PDE4DIP, RAB40B
Column: 11481_2012_9409_MOESM1_ESM.xls-ART-HAND_vs_AD-Down-regulated_genes_in_ART-HAND_and_AD

Genes (20): HLA-DQA1, WDFY1, MAGOH, ZNF587, PDE1A, CERS6, CASP1, SLC7A2, TGFB2, ZNF830, ZFP36, ARSB, KLF6, DTX3L, ARPC1A, CD24, B2M, SHPRH, GPI, GLOD4
Column: 11481_2012_9409_MOESM1_ESM.xls-ART-HAND_vs_MS-Up-regulated_genes_in_ART-HAND_and_MS

Genes (19): CX3CR1, RAB40B, EEF1A1, TGFB3, AMZ2, ANP32A, MYT1, SNX6, USP6, CDC42BPA, BCAS1, RBBP6, PGPEP1, ZNF423, TLE4, TRIM4, CWC27, TBXA2R, AKAP13
Column: 11481_2012_9409_MOESM1_ESM.xls-ART-HAND_vs_MS-Down-regulated_genes_in_ART-HAND_and_MS

Genes (7): GPI, B2M, HLA-DQA1, SLC7A2, TGFB2, DTX3L, ZNF587
Column: 11481_2012_9409_MOESM1_ESM.xls-ART-HAND_vs_AD_vs_MS-Up-regulated_genes_in_ART-HAND_AD_and_MS

Genes (544): P2RX1, TOP1, OR5V1, ETV5, CRKL, SH3GLB1, SFT2D2, CDC16, ZNF367, ZNF101, RAB11FIP4, ZNF548, ARL1, CRH, NRGN, RER1, RNF114, CDC42BPG, PVR, GGN, EPHA10, CEBPB, IHO1, TRIM13, HSD17B14, WNT3A, PLCG1, IRF5, SARM1, WWC2, LIMD1, DEFA6, BAIAP2L2, MTCL2, RHOV, ADAMTS16, RRAD, IGFBP5, UBE2K, H2BC13, EHMT1, DHCR7, IQCF2, PPARA, RHBG, ID3, TRPC6, CAMK2B, MTCH1, HDHD5, TMEM95, APCS, WDR62, TACR3, BDKRB1, ATXN2L, CELF2, RUFY2, ELF4, PLA1A, ECEL1, FAM43A, SLC16A5, SNX5, ABCA1, SCN8A, TUBB, VIM, PLA2G12B, TINCR, CXCL5, MAL, MAPK3, CD8A, PRDM14, APC, RELA, PCGF6, SCARA5, BCL2, DDR1, LRRC74A, FGF10, ITIH1, METTL16, AMHR2, C4B, NKG7, ITGB2, HLA-DQA1, CAB39L, HBZ, RPL23, CNPY2, RPS21, NUP160, FBL, HMGA1, CELF6, CD160, GABBR2, VPREB1, BACE2, CDK18, BTF3, RPL31, DTX3L, INHA, PPIB, KLK7, PTN, PDP1, ARHGEF15, CHCHD2, GARIN4, BIK, FLCN, ADH4, POLDIP3, RPL24, ZNF576, CSF1, ADM, OLFML2B, UBA52, POU2F2, HRH3, RAB37, SKI, KIRREL2, MMP14, DMRTB1, PRDX1, PDZRN3, CAVIN1, TEX13B, IRF2, AXIN2, HCK, PGR, SLC10A1, UBE2I, PLXNC1, RASGRP1, ZAN, EPHA2, GPR135, ANGPT1, CYP4B1, SERPINC1, LGI2, NFKBIE, NECTIN3, PSMC3, ATAD3B, PPP3CB, FAABTP, MMP3, CHRM3, SLAMF9, SLC25A6, TRIM4, ITCH, FLT3, KLF16, PRDX2, PLA2G2E, GJA1, CD14, ENO2, RPS23, LRP3, PLEKHG2, HNRNPA0, ARL9, ICAM2, ZNF22, RCC1L, HINT3, EEF1A1, COX6C, PSMB7, ZNF664, HYAL2, RASIP1, ACADSB, SDK2, MAFK, ARVCF, STXBP1, MAFG, EPHA1, C10orf53, ANO6, SUPT20H, H3C8, GPBP1L1, NSMCE4A, SYN2, BTC, TCP1, RPL30, UTRN, IL17C, CARD18, APLN, STATH, FANCC, ITGA11, MMP19, PDE5A, TNFRSF1B, SP3, RPRM, SCAMP1, AIRE, SLC30A3, STEAP3, SREK1, THY1, ALPI, PMP22, RASSF3, PAX2, ICA1, SCN10A, GTF2I, ZNF23, PKD1L2, KIF26A, ALPL, LCK, ARHGAP6, VDR, HOXA1, NCKAP1L, GPI, BGN, CHST13, CRY2, CASP10, EFNB2, TEKT2, STX10, ERCC3, DDR2, EGR1, PTH1R, YBX3, MEOX1, RBMS2, MAP4K2, C10orf95, NMNAT3, TBL1Y, NODAL, MAPKAP1, OR6N2, RSPH9, FAM20A, OR12D2, IRF2BPL, FCGR2B, PLCB3, MYOM3, CDH26, VEZF1, PRG2, U2AF1, RBM6, GPR25, HAL, SLC5A2, OLFM2, ZPLD1, NFYA, SRCAP, COX11, ADAT2, UBA1, FLT3LG, CTBP2, CPA2, SYTL1, ATF4, LMO1, IFNB1, COL22A1, ISG20L2, MTG1, ARPC5, SYNCRIP, CD4, TEX11, SCARF2, MMP25, RPS14, ADIPOQ, GORAB, DZIP1L, PAK6, FANCE, KL, NFAT5, RPL5, STAT3, MAX, ZNF646, SYT17, HOXD3, GNRH2, SLC24A4, SLCO4A1, RRAS2, OGDHL, CYP11B1, SYT7, LRRC19, RPS25, CERS5, ACE, POLR1G, ZC3H11A, OTULIN, GAP43, MRAS, NSMAF, LTO1, COL3A1, LEF1, ATP2B4, CACNB1, SI, ITGB5, CD27, MAT1A, MYH9, FNDC3B, IGFBP1, VPS13C, APPL1, CRYAB, ALDOA, ARHGAP27, IMPDH1, SYT5, ARHGEF19, CASP9, CPB2, RPL27A, PIP, MBP, TNK1, ASB15, PDGFB, TGFB2, NRXN3, HIC2, IKBKG, ALYREF, DCAF12, RPS6, TNC, ADRA2A, EZR, OR2H2, H2BC14, TIMM50, PHB1, TOP1MT, GJB2, BECN1, SLC41A1, RGS18, ANAPC16, ATP5F1B, TAFA3, NUDT16, H3C12, CYP2A13, GALNS, COLGALT1, B2M, PRIM2, CNTFR, SLC25A11, IL27RA, WAC, PRKACB, PDCD4, SOX13, IL38, CSNK1A1L, TNS4, RP2, ZNF697, FLII, LXN, FXR1, SOCS3, SLC22A7, EDA, PPP1CA, ECPAS, GDF5, LRRFIP1, IL10RB, IDS, MRPS6, HMGCS1, DNAJB12, GNL1, RPS26, EPC1, FOXN4, PRDM13, CCDC178, PKLR, SLC9D1, JCHAIN, ARIH2, MGAT3, ATP5MC1, ATP6V0A1, TBATA, DUSP6, ZFX, CNTN6, IL1B, GNA13, NEK8, PRKG1, PAX3, PTGIS, MAT2A, MDN1, RAB14, IL13RA2, ICAM1, PLA2G4D, FGF2, SLC2A9, SMAD4, PELI1, MAPK1, ABT1, UBE3B, EXOSC5, SLC23A1, MCAM, KLHDC7B, DGKG, GCNT2, CRYZL1, RPS13, KLF2, TAMALIN, PTEN, PI4KA, YY1, PCSK1, MSLN, BYSL, ABL1, PTPN18, LSP1, CD44, P2RX3, RPS18, NPM1, ABHD11, FILIP1, ZZZ3, IDI2, TLX3, SLC7A2, CHST6, ARHGEF39, MBD6, FGF9, TIMM8B, CTAGE1, KCNK15, EPHA4, CBX3, COL13A1, POU6F1, WBP1L, FXYD6, CAP2, GPT, CCND2, PDE1B, HLA-DRB3, FOS, TF, CYP26C1, NPAP1, DIDO1, SPTBN1, SRSF6, STAT5B, ALPG, MOV10, ITPKB, NDUFB2, SVIL, OR52R1, CCER1, CLIC1, DBNDD2, EGFR, PRSS36, ARHGEF2, FCER1G, RALGDS, DOK1, MYOZ3, BCL6, HDAC9, PLAAT5, PEA15, SSBP4, BUB3, RING1, PTPRN, COX17, CCDC33, CDH12, CACNB2, LMAN1, ATP5PO, FGFR1, TFEB, FOXA3, RFX5, ZAR1, COL5A1, NPM2, ADAMTS18, DDX31, DNAH10, PDE4DIP, KAT7
Column: 11481_2012_9409_MOESM1_ESM.xls-AD_vs_MS-Up-regulated_genes_in_AD_and_MS

Genes (453): LIMK1, C3, PECR, RLIM, SUB1, IRF9, PEX5L, ATG5, SNPH, NCBP1, NAP1L5, VAMP1, TFRC, GLCE, CYRIB, C4A, ORC3, DCAF8, PTH, PPP2CA, BAG5, PMS1, TFG, HBE1, GTF3C3, BMERB1, KRT18, ATPAF1, RERG, CNIH1, TAF5L, ADAM28, AGL, H1-1, SLC6A8, IRS4, EVA1C, ZNF557, RELA, KBTBD3, RTCA, GNL2, PRKACA, TPGS2, PRPSAP2, SNTB1, VPS45, MRPL39, ASAP1, THNSL1, AP3S2, KHDRBS3, ATP5MC3, KPNA3, DTNA, PHTF2, SLC25A3, ALG13, SNX2, YIPF1, TRMT10C, CDKL5, RIN3, POLR2E, LAMP2, BRD8, PTPN2, IFT52, STIM1, PRC1, ADM, SNX24, NEFH, NLN, MFN1, CDK10, UNC50, ADH1A, HBB, MYL1, TTC39B, IARS1, HADHA, DCTN6, IDH3G, CROT, VIPR1, WTAP, ANAPC10, ANKRA2, CDC23, CXCL8, LANCL1, ELF2, UNC5D, RASA1, PEX6, WDR75, HAMP, HSPBAP1, COPS7B, PPARGC1A, TLN2, ARV1, TRMT1L, TERF2IP, PEPD, VDAC1, TPD52, PJA2, STARD3NL, NRIP1, CD109, SDHD, GORASP2, CAST, POPDC3, AZI2, GLO1, EEF1E1, EXTL2, FCER1G, TLR2, OCIAD1, SRPRA, CYC1, FBXO28, ACLY, ESRRG, LRPPRC, CYP2C8, CUX2, TTC39C, PSMD14, MAPK10, TSC22D1, TRAPPC1, ID2, LAPTM4B, CPT2, CPS1, SERPINA1, GNL3, CACNA2D3, CASR, ZNF84, NR5A2, ACAT1, IK, FKBP4, TAF1B, TIMM9, USP10, GPX5, DCPH1, FANCM, MMUT, PVALB, ZNF136, GFAP, ZFP69B, NFS1, LZTS1, CCT6A, GABRG2, MTX2, BTN2A2, PSAP, DOK5, AVIL, U2AF1L4, EXOC1, ACTN4, ALDOB, PPM1D, CAMLG, GSTK1, ATG14, FBXL14, NAP1L3, RNASET2, GMPS, SMIM19, ZDHHC4, FPGT, OTX2, OGG1, MCRS1, UBLCP1, MAT2B, GPR108, TRMO, HYLS1, SECISBP2, DCPS, CAMK2G, LPL, CBLN2, MMP15, GPR107, STAM, PRPS2, CAMTA1, CCPG1, SUPV3L1, TPI1, PIP5K1B, MKRN2, IBTK, COTL1, UGP2, MKRN1, TMEM69, SNCG, PDE6H, QRSL1, PGM3, PANK1, NDUFB5, SCFD1, TF, MPI, MAPRE3, CDC27, TAF7, TRIP11, POLR3F, ITPKC, NCAM1, MAP1A, C11orf24, SLC49A4, ATP7A, DDHD1, NEFM, MED12L, SYNCRIP, NPM2, GARRE1, MKKS, TBC1D10B, ARF4, CABIN1, HEXB, PRSS3, EXOC4, NUP155, AFF3, DPP6, ALDH7A1, GSTA4, TOM1L2, SPRY1, CASP7, F13B, DEFA3, TSNAX, HACD2, NRCAM, NDUFA6, NIPSNAP2, AASDH, MOSPD1, PTK2, STK24, ERCC5, SNX5, SCN1B, SCD, AZGP1, ALG6, PLSCR1, LDHB, PHYHIPL, GPM6A, LRRC40, RAB11FIP2, SCG3, RB1CC1, USP13, KYAT1, HUNK, ASB1, BCAM, KLHL23, ENPP2, SERPINB1, IL18BP, PRRG1, OAT, CYP2D6, CKB, SERPINA3, SH3BGRL2, SFRP1, UBXN8, SCN7A, OR2L13, GIPC1, IFI44, GATA2, AP2B1, TSC2, PKM, ADCYAP1, LRP10, DHRS7, BPHL, MRPS28, PPP1R8, CHMP2B, VPS39, PIGX, IL1R1, VAV3, KLHDC2, GPC5, PROCR, TINF2, SLITRK2, PIGN, DOCK11, TTI1, RPH3A, COPZ1, DCTN2, LEMD3, LAMB1, CYCS, GFM1, SPTBN1, RDH11, GDF10, NOL6, FH, CSTF3, RXRG, RAB37, PSME3, SPIN1, ALDH1A1, PPIL3, DDX3X, CYFIP2, ZNF337, NFYC, AP4S1, ACTG1, UBE3A, ROS1, PTPRJ, PCDHB2, IMMT, ACSL3, EIF4ENIF1, MICU2, ADORA2B, CEBPD, SDAD1, C4B, BCL2L13, COX7B, PSMC4, PIK3R4, PRKCA, ALDH1A3, LIPT1, ARHGDIB, XPNPEP1, EPRS1, COG2, MAPK9, HLA-DOB, MFSD1, ENTREP1, ACADSB, SLPI, TPP2, ATRX, NUDT12, TERF1, PRKX, AKAP6, PYGL, DNAJC13, CDO1, SSX2IP, RGS20, SLC25A17, PPP1R12A, PTCD2, SORL1, SPATA2, HDHD2, SERPINB13, CDC45, MICU1, NBN, PBX1, COPB1, SHROOM2, GCFC2, HLA-DPA1, ENPP5, NAB1, ABCG4, MATR3, ASGR2, ELOA, CUL4B, OSBPL3, NQO1, CADPS2, ADAM9, NDUFS2, FTH1, ZDHHC2, FGF7, RAB40B, RAB1A, CTNNA2, SRPX, VDAC3, MTF2, MRPL15, MID1, CD81, CALU, C5AR2, GSTM5, EDEM1, AKT3, CX3CR1, HACE1, RAD17, NDUFC2, OSBPL1A, RPS6KA6, IGFBP6, PRDM2, MAPK8IP3, PPP2R5B, TMEM59, GDAP2, F3, SPARCL1, PPEF1, XK, NR3C2, NRAS, IL1RAP, NEK10, SLC44A5
Column: 11481_2012_9409_MOESM1_ESM.xls-AD_vs_MS-Down-regulated_genes_in_AD_and_MS

Paper: PMC3515772
